Source: Rummagene, which extracts columns of genes from supplementary tables. Genes are given as human symbols even where the study used another organism, and not in the table's order.

Genes (15): CASR, CYP24A1, CYP27B1, CYP2R1, CYP3A4, FAM111A, FGF23, GCM2, GNAS, HNRNPC, MEN1, PHEX, PTH, SLC34A3, VDR
Column: v1.xml-Table_1-Genes

Paper: PMC7411501
